Gene lists read by software from the paper's tables and supplementary files (Rummagene). Names were converted to human gene symbols, whatever the organism studied; row order is not kept.

Genes (5): POU5F1, SOX2, LIN28A, NANOG, KLF4
Column: v1.xml-Table_1-Gene

Paper: PMC2585605
